Paper: PMC7298026
Source: Rummagene, which extracts columns of genes from supplementary tables. Genes are given as human symbols even where the study used another organism, and not in the table's order.

Column: 41598_2020_Article_66586.nxml--Gene
Caption: All patients with erythrocytosis underwent mutational analysis of genes involved in congenital erythrocytosis (Table **3**)  Genes involved in juvenile erythrocytosisEPORVHLPHD2HIF2αEPOHBBHBA1/2BPGMJAK2/TET2/NFE2
Genes (6): BPGM, EGLN1, EPO, EPOR, HBB, VHL
